Paper: PMC12336825
Source: Rummagene, which extracts columns of genes from supplementary tables. Genes are given as human symbols even where the study used another organism, and not in the table's order.

Column: BLOODA_ADV-2025-016596-mmc1.pdf-3-gene
Genes (10): H1-4, TNFAIP3, ATM, KMT2D, CDKN2A, NOTCH1, FAT1, TRAF3, TET2, EP300
